Paper: PMC4870933
Source: Rummagene, which extracts columns of genes from supplementary tables. Genes are given as human symbols even where the study used another organism, and not in the table's order.

Column: v1.xml-TABLE_1-Activation_receptors
Genes (9): CD2, CD226, CD96, KIR2DS1, KIR2DS2, KIR3DS1, KLRF1, KLRK1, NCR3

Column: v1.xml-TABLE_1-Inhibitory_receptors
Genes (6): KIR2DL1, KIR2DL2, KIR2DL3, KIR3DL1, KIR3DL2, KLRB1
